Paper: PMC6133715 (part 3 of 7)
Gene lists read by software from the paper's tables and supplementary files (Rummagene). Names were converted to human gene symbols, whatever the organism studied; row order is not kept.

Column: NIHMS979718-supplement-Sup_Table_3.xlsx-Fig5a_ALI-gene
Caption: a reproducible distribution of cell types across patients (Fig. 1b,c; Extended Data Figs. 1c–e&2a–e; **Supplementary Table 3**)
Genes (1582): A4GALT, ABCA1, ABCA13, ABHD2, ABI2, ABITRAM, ABLIM1, ACAT1, ACKR3, ACOX1, ACSL1, ACTN1, ACTN4, ADAM10, ADAM9, ADGB, ADGRF1, ADH5, ADH7, ADSS2, AFDN, AGBL2, AGBL5, AGR2, AGR3, AHCY, AHNAK, AHNAK2, AHR, AHSA1, AK7, AK8, AK9, AKAP13, AKAP14, AKAP6, AKAP9, AKNA, AKR1B10, ALDH1A3, ALDH3A1, ALDH3A2, ALDH3B1, ALDH7A1, ALDOA, ALKBH5, ALMS1, ALOX15, ALOX15B, AMOTL1, AMOTL2, AMZ2, ANAPC5, ANK3, ANKH, ANKMY1, ANKRD37, ANKRD42, ANKRD45, ANKRD54, ANKRD65, ANKRD66, ANKUB1, ANPEP, ANTXR1, ANXA5, ANXA7, AP2M1, APLP2, APOBEC3A, APOBEC4, APOO, APP, APPL2, AQP5, ARFGEF1, ARFGEF3, ARHGAP18, ARHGAP39, ARHGDIB, ARL3, ARLN, ARMC2, ARMC3, ARMC9, ARPC1B, ARPC2, ARPC5, ARRB2, ARRDC3, ARSI, ASAH1, ASPH, ASS1, ATP10B, ATP12A, ATP1A1, ATP1B1, ATP1B3, ATP2A2, ATP2C2, ATP5IF1, ATP5MC3, ATP6V1C2, ATP6V1D, ATP8B1, ATP9A, ATXN1, ATXN7L3B, AVPI1, AZIN1, B3GALT5, B3GNT3, B3GNT5, B4GALT1, B4GALT5, B9D1, B9D2, BAIAP2L1, BAIAP3, BASP1, BBOF1, BBS4, BBS9, BCAM, BCAS1, BCAT1, BCL2L1, BDH1, BHLHE40, BICC1, BICD2, BMP7, BNC1, BPIFA1, BRD3OS, BSG, BTF3, BTG2, BUD31, C10orf95, C11orf16, C12orf75, C1orf116, C1orf141, C1orf87, C20orf96, C21orf58, C22orf15, C2CD3, C2orf81, C3, C5orf15, C6orf118, C7orf57, C9orf72, CA12, CAB39, CABCOCO1, CALD1, CALM1, CALM2, CALML4, CALR, CAMK2D, CAMSAP1, CAP1, CAPG, CAPN1, CAPN13, CAPN5, CAPS, CAPS2, CAPSL, CARS1, CAST, CAT, CAV1, CAV2, CAVIN1, CBR1, CBX5, CBY1, CC2D2A, CCDC125, CCDC13, CCDC138, CCDC146, CCDC148, CCDC157, CCDC17, CCDC170, CCDC181, CCDC190, CCDC191, CCDC24, CCDC28A, CCDC3, CCDC30, CCDC33, CCDC39, CCDC40, CCDC57, CCDC6, CCDC60, CCDC74A, CCDC74B, CCDC78, CCDC80, CCDC81, CCDC88C, CCDC89, CCN2, CCND1, CCND2, CCNO, CCP110, CCT7, CD109, CD164, CD164L2, CD44, CD55, CD59, CD82, CD99, CDC14A, CDC20B, CDC42BPA, CDC42SE1, CDC50A, CDH13, CDH3, CDHR3, CDHR4, CDK6, CDKL1, CDKN1A, CDKN1C, CDKN2B, CDS1, CEACAM5, CEACAM6, CEMIP2, CENPM, CEP126, CEP162, CEP290, CEP83, CEP89, CEP97, CERKL, CES1, CES2, CES4A, CETN2, CFAP100, CFAP107, CFAP119, CFAP126, CFAP144, CFAP157, CFAP161, CFAP184, CFAP20, CFAP20DC, CFAP210, CFAP221, CFAP251, CFAP263, CFAP276, CFAP298, CFAP299, CFAP300, CFAP36, CFAP43, CFAP44, CFAP45, CFAP46, CFAP47, CFAP52, CFAP53, CFAP54, CFAP57, CFAP58, CFAP61, CFAP65, CFAP69, CFAP70, CFAP73, CFAP74, CFAP77, CFAP90, CFAP91, CFAP95, CFAP96, CFH, CFL1, CHD3, CHKA, CHL1, CHMP1B, CHMP5, CHPT1, CHST6, CHST9, CIB1, CIBAR2, CIMAP1B, CIMAP3, CIMIP1, CIMIP2B, CIMIP6, CIPC, CIRSR, CKB, CLBA1, CLCA2, CLCA4, CLDN1, CLDN10, CLDN3, CLDN4, CLIC3, CLINT1, CLMN, CLSTN1, CLTB, CLU, CLXN, CMIP, CNN2, CNTRL, COL12A1, COL17A1, COL21A1, COL28A1, COL4A6, COL7A1, COPRS, COQ4, CORO1C, CORO2A, COX4I1, COX6C, COX7B, COX7C, CP, CPA4, CPD, CPEB4, CRABP2, CRACDL, CREB3L2, CREBL2, CROCC, CRTAP, CSPP1, CSRNP1, CST6, CSTA, CSTPP1, CTSB, CTSC, CTSH, CTSS, CTSV, CTXN1, CWH43, CX3CL1, CXCL1, CXCL14, CXCL16, CXCL17, CYB561, CYB561A3, CYB5D1, CYBRD1, CYP2F1, CYP2S1, CYP4B1, CYSTM1, DALRD3, DAPK1, DAW1, DCDC1, DCDC2B, DCLRE1C, DDIT4, DDX3X, DENND2B, DENND6B, DGKA, DHCR24, DHX40, DHX57, DIAPH2, DIXDC1, DKK3, DLEC1, DMKN, DNAAF1, DNAAF11, DNAAF3, DNAAF5, DNAAF6, DNAAF8, DNAH1, DNAH10, DNAH11, DNAH12, DNAH2, DNAH3, DNAH5, DNAH6, DNAH7, DNAH9, DNAI1, DNAI2, DNAI3, DNAI4, DNAI7, DNAJA1, DNAJA4, DNAJB13, DNAJB2, DNAJC10, DNAL1, DNAL4, DNALI1, DNPH1, DPCD, DPY30, DRC1, DRC10, DRC11, DRC12, DRC2, DRC3, DRC4, DRC5, DRC7, DRC8, DRC9, DSC2, DSC3, DSE, DSG3, DSP, DST, DSTN, DTHD1, DTX4, DUSP1, DUSP10, DUSP14, DUSP18, DUSP19, DUSP4, DUSP5, DUSP7, DYDC2, DYNC2H1, DYNC2I1, DYNC2I2, DYNC2LI1, DYNLL1, DYNLRB1, DYNLRB2, DYNLT1, DYNLT2B, DYNLT4, DYNLT5, DZANK1, DZIP1, DZIP1L, DZIP3, EBNA1BP2, ECE1, ECRG4, ECT2L, EEF1A1, EEF1B2, EEF1D, EEF2, EFCAB10, EFCAB12, EFCAB6, EFCAB7, EFEMP1, EFHB, EFHC1, EFHC2, EFNA1, EFNB1, EFNB2, EGFR, EHD2, EIF2AK3, EIF3K, EIF4EBP2, EIF5, EIF5A, ELF3, ELK3, ELL2, EML1, ENAH, ENDOG, ENKD1, ENKUR, ENO1, ENPP5, EP400, EPAS1, EPB41L4B, EPHA2, EPHB2, EPPK1, EPS8L1, ERBB2, ERBB3, ERCC1, ERGIC3, ERICH3, ERICH5, ERMP1, ERN2, ERRFI1, ETV3, EVPL, EZR, F3, FADS2, FAIM, FAM13A, FAM174A, FAM216B, FAM227A, FAM229B, FAM3D, FAM47E-STBD1, FAM81B, FANK1, FAT1, FAT2, FBL, FBP1, FBXO15, FBXO36, FBXW9, FCF1, FDFT1, FDPS, FDXR, FEM1C, FER1L6, FERMT1, FGFBP1, FGFR3, FHAD1, FHL2, FILIP1, FKBP5, FLACC1, FLNA, FLNB, FNDC3B, FOCAD, FOSL2, FOXE1, FOXJ1, FOXN3, FRMD6, FRMPD2, FSCN1, FSD1L, FST, FTH1, FTO, FUT2, FUT3, FUT6, FUZ, FZD6, GABARAPL1, GABRP, GADD45B, GADD45GIP1, GALC, GALNS, GALNT4, GALNT5, GALNT7, GAN, GAPDH, GAS2L2, GBP6, GCC2, GCHFR, GCNT3, GDI2, GET1, GFM2, GIPC1, GJA1, GJB2, GLB1L, GLIPR2, GLT8D1, GLUL, GM2A, GNA11, GNE, GOLGA3, GOLM1, GON7, GPC1, GPD1L, GPD2, GPNMB, GPR162, GPRC5A, GPRC5C, GPX3, GPX4, GRHL1, GRIN3B, GRN, GSN, GSR, GSTA1, GSTA2, GSTO1, GTF2F1, GTF2I, H2AJ, H6PD, HACD4, HADHA, HAGHL, HAS3, HDGF, HDLBP, HEBP2, HES4, HES6, HHLA2, HINT1, HIPK1, HIPK3, HLA-B, HMGA1, HMGCR, HMGCS1, HMGN3, HNRNPA1, HNRNPF, HOATZ, HOMER2, HOPX, HPGD, HS3ST1, HSBP1, HSP90AA1, HSP90AB1, HSP90B1, HSPA1A, HSPA4L, HSPA8, HSPB1, HSPB8, HSPBP1, HSPD1, HSPH1, HTRA1, HYDIN, ICA1L, ID1, IDH2, IER2, IER3, IFI16, IFITM3, IFT122, IFT140, IFT172, IFT22, IFT25, IFT27, IFT38, IFT43, IFT46, IFT52, IFT54, IFT56, IFT57, IFT70A, IFT74, IFT80, IFT81, IFT88, IFTAP, IGFBP2, IGFBP3, IGFBP5, IGFBP6, IGFBP7, IGSF3, IK, IL18, IL1R1, IL1RN, IL20RB, IL5RA, IMPDH2, INSR, IPO11, IQANK1, IQCB1, IQCE, IQCH, IQCK, IQGAP1, IQUB, IRAK3, IRS2, ITCH, ITGA3, ITGA6, ITGB1, ITGB4, ITGB6, ITGB8, ITPKC, JAG1, JAG2, JHY, JOSD1, JPT1, JUNB, JUP, KANSL1L, KATNB1, KATNIP, KCNE1, KDM7A, KIF13B, KIF19, KIF1C, KIF21A, KIF27, KIF3A, KIF3B, KIF6, KIF9, KIFAP3, KLF3, KLF4, KLF5, KLF9, KLHDC9, KLHL6, KLK10, KLK5, KNDC1, KPNA3, KRT13, KRT14, KRT15, KRT16, KRT17, KRT23, KRT4, KRT5, KRT6A, KRT6C, KRT7, LAD1, LAMA3, LAMB1, LAMB2, LAMB3, LAMC2, LAP3, LBH, LCA5, LCA5L, LCN2, LDHA, LDHB, LDLRAD1, LDLRAD4, LGALS1, LGALS3, LGALS3BP, LGALS7, LGALS7B, LGALS8, LIAT1, LIMA1, LIMS1, LIPH, LITAF, LMLN, LMNA, LMO4, LMO7, LOXL4, LRIG3, LRP10, LRP11, LRRC10B, LRRC23, LRRC27, LRRC34, LRRC4, LRRC43, LRRC45, LRRC46, LRRC49, LRRC56, LRRC71, LRRC73, LRRC8A, LRRFIP1, LRRIQ1, LRTOMT, LRWD1, LTB4R, LUZP1, LXN, LY6E, LYNX1, LYPD2, LYPD3, LZTFL1, MACC1, MAFF, MAFK, MAGI3, MAGT1, MAK, MAL2, MAOA, MAP1A, MAP1B, MAP3K19, MAP3K8, MAP4, MAP6, MAP9, MAPK15, MAPK8IP1, MAPRE3, MATCAP2, MBOAT2, MCAT, MCC, MCL1, MDH1B, MDK, MDM2, MEAF6, MED25, MET, METRNL, MFGE8, MFSD6, MGMT, MGST1, MGST3, MID1IP1, MIDN, MIPEP, MIPOL1, MKNK2, MLF1, MLPH, MMP28, MNS1, MOK, MORF4L2, MORN1, MORN2, MORN3, MORN5, MPC2, MPDZ, MRC2, MRNIP, MROH9, MRPS21, MRPS31, MS4A8, MSI2, MSLN, MSMB, MSMO1, MSN, MT-ATP6, MT-CO1, MT-CO2, MT-CO3, MT-CYB, MT-ND1, MT-ND2, MT-ND3, MT-ND4, MT-ND4L, MT-ND5, MT2A, MTF1, MTMR2, MTSS1, MTUS1, MUC1, MUC16, MUC20, MUC4, MXD1, MYC, MYCBP, MYD88, MYH14, MYH9, MYLK, MYO1E, MYO5A, MYOF, NAA20, NACA, NAMPT, NAP1L1, NAT1, NAT14, NBEAL2, NCALD, NCCRP1, NCOA4, NDRG1, NDRG2, NDUFAF3, NDUFB1, NDUFB5, NDUFC1, NECTIN1, NECTIN2, NECTIN4, NEK1, NEK10, NEK11, NEK5, NELFE, NFAT5, NFE2L1, NFKBIA, NFX1, NGRN, NHERF2, NHLRC4, NIBAN1, NIBAN2, NIPSNAP2, NLRP1, NME1, NME5, NME7, NME9, NOA1, NOTCH2, NPHP1, NPM1, NQO1, NR2F6, NR3C2, NR4A1, NR4A2, NR4A3, NRARP, NSG1, NSUN7, NT5C2, NTN1, NUCB2, NUCLEOLIN, NUDC, NUPR1, NWD1, OAS1, ODAD1, ODAD2, ODAD3, ODAD4, ODF2, ODF2L, OLFML2A, OMG, ORAI2, OSCP1, OSMR, OXSR1, P3H2, P4HB, P4HTM, PACRG, PADI1, PAICS, PALMD, PAM, PARK7, PCDH1, PCM1, PCNX4, PCYT2, PDCD4, PDCD6IP, PDLIM1, PDLIM5, PDP1, PEA15, PEBP1, PFN1, PFN2, PHACTR2, PHACTR3, PHGDH, PHLDA1, PHLDA2, PHLDB2, PHTF1, PI3, PIERCE1, PIGR, PIH1D2, PIK3IP1, PIK3R3, PIM3, PIR, PITPNM1, PKIG, PKM, PKP1, PKP3, PLAAT2, PLAU, PLCH1, PLEC, PLEKHA2, PLEKHB1, PLEKHG7, PLK2, PLP2, PLS3, PLXNB2, PNMA1, PODXL, POLD2, POLR2I, POR, PPA1, PPFIBP1, PPIA, PPID, PPIL6, PPL, PPM1L, PPOX, PPP1R14C, PPP1R16A, PPP1R42, PPP1R7, PPP4R3B, PPP6R1, PRDX1, PRDX3, PRDX5, PRKAR1A, PRKCD, PRNP, PROM1, PROM2, PROS1, PRR15, PRR29, PRSS12, PRSS22, PRSS23, PRSS8, PRUNE2, PRXL2A, PSENEN, PSPH, PTGES3, PTGFRN, PTHLH, PTP4A2, PTPN14, PTPN3, PTPRF, PTPRN2, PTPRS, PTPRU, PTTG1IP, PYCR2, PYGB, PZP, QSOX1, RAB11FIP1, RAB25, RAB27B, RAB36, RABGAP1L, RABL2B, RACK1, RAET1E, RAI14, RALB, RAN, RAPGEFL1, RBBP8, RBKS, RBM24, RBM38, RBP1, RCAN3, RDH10, REC8, REEP3, RESF1, RFX2, RFX3, RGCC, RGS22, RHOB, RHOD, RHOV, RHPN1, RHPN2, RIBC1, RIBC2, RIPOR2, RNF152, RNF19A, RNF213, RNF39, RNF6, RNPEP, ROPN1L, RP1, RPA3, RPGR, RPGRIP1L, RPL10A, RPL11, RPL12, RPL13, RPL13A, RPL14, RPL15, RPL18, RPL19, RPL23, RPL24, RPL26, RPL27, RPL27A, RPL28, RPL29, RPL3, RPL30, RPL31, RPL32, RPL34, RPL35, RPL35A, RPL36, RPL37, RPL37A, RPL38, RPL4, RPL5, RPL6, RPL7A, RPL8, RPLP0, RPLP1, RPLP2, RPS11, RPS12, RPS13, RPS14, RPS15, RPS15A, RPS16, RPS18, RPS19, RPS2, RPS20, RPS21, RPS23, RPS24, RPS27, RPS27A, RPS29, RPS3, RPS4X, RPS5, RPS6, RPS8, RPS9, RPSA, RRAD, RRAGA, RRBP1, RSPH1, RSPH14, RSPH3, RSPH4A, RSPH9, RUVBL1, RUVBL2, S100A10, S100A11, S100A14, S100A16, S100A2, S100A4, S100A8, S100A9, S100P, SACK1A, SAMD12, SAMD15, SAMD9, SAMHD1, SANBR, SARAF, SASH1, SAXO2, SAXO6, SCAMP2, SCD, SCEL, SCGB2A1, SCIN, SCNN1A, SDC1, SDR16C5, SEC14L1, SEC14L2, SECTM1, SEL1L3, SELENOW, SERBP1, SERINC2, SERPINB13, SERPINB2, SERPINB4, SERPINB5, SERPINB6, SERPINE2, SERPINH1, SESN3, SF3B2, SFN, SFXN3, SGK1, SH3BGRL2, SH3BGRL3, SH3KBP1, SH3PXD2B, SHC1, SHROOM3, SIK1, SIX1, SKP1, SLAIN2, SLC11A2, SLC12A2, SLC15A2, SLC16A1, SLC16A3, SLC16A7, SLC16A9, SLC20A2, SLC22A4, SLC25A3, SLC25A4, SLC25A5, SLC25A6, SLC26A2, SLC27A2, SLC38A1, SLC38A2, SLC39A6, SLC44A2, SLC44A4, SLC60A1, SLC6A14, SLC7A2, SLC7A5, SLFN13, SLK, SMAGP, SMDT1, SMIM14, SMIM19, SMIM22, SMPD2, SMYD2, SNRPD2, SNTN, SNX18, SNX3, SOD1, SORD, SORL1, SORT1, SOX4, SPA17, SPACA9, SPAG1, SPAG16, SPAG17, SPAG6, SPAG8, SPART, SPATA17, SPATA18, SPATA33, SPATA4, SPATA6, SPATS2L, SPEF1, SPEF2, SPINT1, SPMIP6, SPNS2, SPON2, SPRR1B, SPRR3, SPTBN1, SPTBN2, SQLE, SRD5A2, SRD5A3, SRI, SRP14, SSB, SSBP4, SSR1, ST14, ST3GAL4, ST6GAL1, ST6GALNAC1, ST6GALNAC2, STARD10, STAU1, STEAP3, STEAP4, STK17B, STK33, STK36, STK38, STK39, STMN1, STMND1, STOML3, STON2, STOX1, STPG1, STRBP, STS, STX2, SUDS3, SULF2, SUN1, SUN2, SYAP1, SYF2, SYNE1, SYNGAP1, SYNGR2, SYT8, SYTL1, SYTL2, SYTL3, SYTL5, TACSTD2, TAGLN2, TAPBP, TBC1D8, TCIM, TCN1, TCP1, TCP11L2, TCTN1, TCTN2, TEAD1, TEKT1, TEKT2, TEKT4, TENM2, TET2, TEX26, TEX9, TFCP2L1, TFPI2, TGFBI, TGM1, THBS1, TIMP1, TIMP2, TIMP3, TINAGL1, TIPE1, TJP1, TKT, TM4SF1, TM9SF3, TMBIM1, TMC5, TMEM106B, TMEM107, TMEM14B, TMEM154, TMEM165, TMEM190, TMEM212, TMEM231, TMEM232, TMEM254, TMEM67, TMEM68, TMF1, TMPRSS11D, TMPRSS4, TMSB10, TMSB4X, TMT1A, TNFAIP2, TNFAIP3, TNFRSF19, TNFSF10, TNIP1, TNS4, TOB1, TOGARAM1, TOGARAM2, TOM1L2, TOMM34, TOMM7, TP53BP1, TP63, TP73, TPCN1, TPGS2, TPI1, TPM1, TPM4, TPPP, TPPP3, TPRG1L, TRADD, TRAK1, TRAM1, TRIM2, TRIM22, TRIM37, TRIP10, TRIP13, TRMT1L, TSC22D3, TSGA10, TSHZ2, TSNAXIP1, TSPAN1, TSPAN13, TSPAN19, TSPAN6, TSPO, TSTD1, TTBK2, TTC12, TTC16, TTC21A, TTC21B, TTC29, TTC5, TTC9, TTLL10, TTLL5, TTLL7, TUBA1A, TUBA1C, TUBA4A, TUBB, TUBB2A, TUBB4B, TUBB6, TUBGCP2, TULP3, TUSC3, TXNDC17, TXNIP, TXNRD1, TYMP, UAP1, UBA52, UBAC1, UBB, UBE2H, UBXN10, UBXN11, UCP2, UFC1, UGCG, UGDH, ULK4, UNC119B, UNC93B1, UPK1B, UQCRC1, UQCRH, USP10, USP2, VCF2, VCL, VDAC3, VEGFA, VMO1, VPS35, VPS37B, VRK3, VSIG2, VSNL1, VTCN1, VWA3A, VWA3B, WARS1, WDR13, WDR19, WDR31, WDR35, WDR38, WDR49, WDR54, WDR73, WDR90, WDR93, WDTC1, WFDC2, WNT10A, WNT7B, XBP1, XPNPEP3, YBX1, YBX3, YWHAE, YWHAQ, YWHAZ, ZBBX, ZC2HC1A, ZC2HC1C, ZC3H12A, ZDHHC1, ZFAND5, ZFP36, ZFP36L1, ZMYND10, ZMYND12, ZNF185, ZNF217, ZNF273, ZNF3, ZNF440, ZNF474, ZNF487, ZNF664, ZNF688, ZSCAN18

Column: NIHMS979718-supplement-Sup_Table_3.xlsx-Fig5c_NonPolyp_Polyp_Induced-GENE
Caption: a reproducible distribution of cell types across patients (Fig. 1b,c; Extended Data Figs. 1c–e&2a–e; **Supplementary Table 3**)
Genes (437): ABCC9, ABL2, ACTG1, ADAMTS4, ADAT1, ADRA1A, AFG2A, AFMID, AGMAT, AK3, AKAP5, AKIP1, ALDH1A3, ALG1, ANAPC16, ANGPTL4, ANPEP, AP1S3, AP4S1, APOBEC3F, APOL1, ARGFX, ARHGAP1, ARPP19, ARSA, ASB6, ASTN2, ATCAY, ATP1A1, ATP6V1G1, ATXN3, AXL, BHMT2, BMAL2, BORCS7, BRIP1, BTG1, C11orf58, C17orf75, C1orf174, CA5B, CABP4, CACNG8, CARD8, CAV1, CAV2, CAVIN1, CBFA2T2, CBX5, CCBE1, CCDC142, CCL22, CCL26, CCL5, CD84, CDH3, CDH6, CEP104, CEP68, CFLAR, CHP1, CHST6, CLCC1, CLSPN, CNNM3, COLGALT1, CORO2A, COTL1, COX18, CPM, CPT1A, CRX, CSF3, CTNNB1, CTSC, CXADR, CXorf38, CYB5R3, CYCS, CYP1A2, CYP20A1, CYP4V2, CYP51A1, DAND5, DBT, DCAF10, DDX51, DESI1, DFFA, DKK3, DNAAF10, DNAJC22, DNAL1, DTX3L, EDARADD, EEF2K, EFNB1, EHF, EIF2S3, EMP2, ENAH, ENPP1, ENTPD4, EPCIP, ESYT2, EXPH5, FABP5, FAM227A, FAM3C, FBLIM1, FBXL18, FBXL20, FBXO27, FCAR, FCF1, FKBP14, FKBP5, FLVCR1, FOXK1, FUT1, FXN, FZD3, GATAD1, GATD1, GCLM, GDPD1, GEMIN8, GFOD2, GJB2, GJC1, GK5, GLG1, GLTP, GNE, GNG4, GNL3L, GOLGA3, GPR155, GPR82, GREB1, GSTM3, GTF2H2C, GTF2H3, HAS3, HAUS2, HAUS3, HFE, HK1, HLA-B, HLA-C, HLA-E, HLA-G, HOOK3, HP1BP3, HSPH1, HYDIN, IAPP, IBA57, ICA1L, IDS, IFITM2, IFITM3, IFNLR1, IFT22, IGFBP7, IKZF3, INMT, IRAK4, IRF1, IRGQ, IVD, IVNS1ABP, JAK3, KCNA7, KIF18B, KIN, KLRD1, KREMEN1, KRT16, KRT18, KRT23, KRT6C, KRT75, KRT8, L2HGDH, LETM1, LIMS1, LITAF, LOXL4, LPIN3, LPP, LRP10, LRPAP1, LRRC27, LRRC57, LRRC58, LRRN4CL, LRTOMT, LYRM7, LYZ, MAP1LC3C, MAPK13, MAPK1IP1L, MAVS, MBOAT1, MCTS1, MDM2, MDM4, ME2, MED18, MEFV, METTL21A, METTL2A, METTL2B, MFSD11, MIGA1, MOB3A, MOG, MPL, MPPE1, MREG, MRI1, MRPS16, MS4A10, MTCH1, MTDH, MTFMT, MTPAP, MTRFR, MXRA7, MYLK3, MYO1B, NDUFV3, NF2, NLRC3, NLRP12, NME1-NME2, NMNAT1, NMT2, NOL9, NPHS1, NPIPB3, NT5DC3, NUDT19, NUP43, NWD1, NXN, OCLN, ODF2L, OPA3, OPHN1, OR7D2, ORAI2, ORC4, P3H4, PABIR3, PACS2, PALLD, PARD6B, PCBD2, PCDH11X, PDE4C, PDE6A, PDK3, PDLIM5, PER2, PEX13, PGAM5, PGCKA1, PHACTR4, PHAX, PIGX, PLCXD1, PLEKHG2, PNMA2, PNPO, PNPT1, POLH, POLR1G, POTEE, POTEM, POU5F1, PPM1K, PPP1CC, PRR11, PRRG4, PSTPIP2, PTAFR, PTCHD4, PTGIS, PTHLH, PXMP4, QPCTL, RAB27A, RAC1, RBBP5, RBM3, RBM34, RBMS2, RELL1, RFT1, RNF125, RNF168, RNF41, RPL36A-HNRNPH2, RPS2, RPS6KA3, RTCA, RUNDC1, S1PR2, SAR1B, SCAI, SCAMP4, SCOC, SDE2, SENP5, SERPINB3, SERPINB4, SGTB, SHISA9, SHOX, SHROOM1, SIX4, SKA1, SLC12A6, SLC16A3, SLC25A15, SLC25A32, SLC28A2, SLC35E2B, SLC35E3, SLC35F6, SLC4A8, SLC50A1, SLC5A5, SLC6A4, SMIM12, SMU1, SMYD4, SNIP1, SPAST, SPATS2, SPHK1, SPIB, SPN, SPRED1, SS18, SSR1, STEEP1, STK4, STON2, STYX, TADA3, TAF8, TANGO2, TAPBP, TBC1D15, TBC1D24, TBL1XR1, TBXA2R, TFDP2, THBS1, TINAGL1, TIPE1, TLCD2, TLCD5, TM7SF3, TMEM120B, TMEM165, TMEM212, TMEM33, TMEM41B, TNC, TNFAIP8L2-SCNM1, TNFSF10, TNS4, TOR1AIP2, TP63, TPMT, TRAF3IP2, TRAPPC2, TRIM45, TRIM58, TRMT2B, TRPM7, TRPV1, TSPYL1, TTC39C, TUBA4A, TUBB2A, TUBB2B, TUBB4A, TUBB4B, TUBB6, TVP23C, UBB, UBC, UGGT1, ULK2, UTP11, VHL, VPS53, VSIG1, WAC, WDR55, WHAMM, XIAP, XPNPEP3, ZBTB3, ZBTB8A, ZC3H12D, ZFAND5, ZFP14, ZKSCAN3, ZNF264, ZNF430, ZNF483, ZNF490, ZNF526, ZNF587, ZNF626, ZNF714, ZNF737, ZNF738, ZNF785, ZNF793, ZNF805, ZNF814, ZNF829, ZNF850, ZNF865, ZSCAN22, ZSCAN29, ZSWIM1, ZXDC, ZYG11A, ZYG11B

Column: NIHMS979718-supplement-Sup_Table_3.xlsx-Fig5c_Polyp_Induced-GENE
Caption: a reproducible distribution of cell types across patients (Fig. 1b,c; Extended Data Figs. 1c–e&2a–e; **Supplementary Table 3**)
Genes (41): CAV1, CCL26, CDH3, CDH6, CSF3, CTNNB1, CTSC, CYP2S1, DKK3, EHF, FABP5, FAM3C, GJB2, HAS3, HK1, HS3ST1, HSPH1, IL1B, KRT18, KRT23, KRT8, LITAF, MYO1B, NABP1, PTHLH, SERPINB3, SERPINB4, SHISA9, SLC1A5, SLC26A2, SPHK1, SPINT2, TBL1XR1, TENM2, TGM2, THBS1, TM4SF1, TNC, TNFSF10, TNS4, TP63

Column: NIHMS979718-supplement-Sup_Table_3.xlsx-Fig5c_Polyp_Baseline-Unnamed_0
Caption: a reproducible distribution of cell types across patients (Fig. 1b,c; Extended Data Figs. 1c–e&2a–e; **Supplementary Table 3**)
Genes (170): ACTG1, AGMAT, AHNAK2, AKIRIN1, ANGPTL4, ANXA8L1, AP1S3, ATCAY, AXL, B2M, BNIP3, BST2, C17orf75, C6orf62, CA5B, CACUL1, CCDC142, CCL5, CCN2, CCND2, CDKN1A, CHP1, CHST6, COX18, CPT1A, CTNNB1, CYP20A1, CYP4V2, DFFA, DNAL1, DSG3, EFNA1, FAM3C, FBLIM1, FBXL18, FN1, FOXK1, GATD1, GDPD1, GNE, GNG12, GRN, HFE, HLA-A, HLA-B, HLA-C, HLA-E, HLA-F, HLA-G, HOOK3, HYDIN, ICAM1, IFI27, IFI6, IFITM1, IFITM2, IFITM3, IKZF3, IL1B, INHBA, IRF1, IRGQ, ISG20, IVD, KIF18B, KREMEN1, KRT6A, KRT6C, LETM1, LPP, LRRC57, LRTOMT, LYPLA1, LYRM7, LYZ, MAVS, MBOAT1, MDM2, MDM4, MEFV, METTL21A, MGST3, MOG, MYL12B, NBPF10, NF2, NMNAT1, NOL9, NUDT19, OPA3, ORAI2, ORC4, PAFAH1B2, PDE4C, PDE6A, PGAM5, PGK1, PHACTR4, PHAX, PHLDA1, PLCXD1, PLEKHB2, PLTP, PNPO, POLH, POTEE, POTEM, PPM1K, PPP1CB, PRR11, RAP1B, RBM3, RBMS2, RNF41, RPL36A-HNRNPH2, RPS26, RPS4Y1, RUNDC1, S1PR2, SCAI, SCOC, SENP5, SERPINE1, SGTB, SHC1, SLC3A2, SMYD4, SNAI2, SOX4, SPN, SQSTM1, SRP9, STON2, SYPL1, TAF8, TANGO2, TAPBP, TFPI2, TIPE1, TLCD2, TM4SF1, TMEM33, TMEM41B, TNFRSF10B, TOR1AIP2, TRAF3IP2, TRAPPC2, TRPV1, TSPYL1, TUBA1A, TUBB2A, TUBB2B, TUBB4A, TVP23C, UBB, UBC, UGGT1, VHL, XIAP, XPNPEP3, ZBTB3, ZBTB8A, ZC3H12D, ZNF264, ZNF430, ZNF490, ZNF526, ZNF793, ZNF805, ZNF850

Column: NIHMS979718-supplement-Sup_Table_3.xlsx-Fig5c_Venn_Diagram_Genes-elements
Caption: a reproducible distribution of cell types across patients (Fig. 1b,c; Extended Data Figs. 1c–e&2a–e; **Supplementary Table 3**)
Genes (496): ABCC9, ABL2, ACTG1, ADAMTS4, ADAT1, ADRA1A, AFG2A, AFMID, AGMAT, AHNAK2, AK3, AKAP5, AKIP1, AKIRIN1, ALDH1A3, ALG1, ANAPC16, ANGPTL4, ANPEP, ANXA8L1, AP1S3, AP4S1, APOBEC3F, APOL1, ARGFX, ARHGAP1, ARPP19, ARSA, ASB6, ASTN2, ATCAY, ATP1A1, ATP6V1G1, ATXN3, AXL, B2M, BHMT2, BMAL2, BNIP3, BORCS7, BRIP1, BST2, BTG1, C11orf58, C17orf75, C1orf174, C6orf62, CA5B, CABP4, CACNG8, CACUL1, CARD8, CAV1, CAV2, CAVIN1, CBFA2T2, CBX5, CCBE1, CCDC142, CCL22, CCL26, CCL5, CCN2, CCND2, CD84, CDH3, CDH6, CDKN1A, CEP104, CEP68, CFLAR, CHP1, CHST6, CLCC1, CLSPN, CNNM3, COLGALT1, CORO2A, COTL1, COX18, CPM, CPT1A, CRX, CSF3, CTNNB1, CTSC, CXADR, CXorf38, CYB5R3, CYCS, CYP1A2, CYP20A1, CYP2S1, CYP4V2, CYP51A1, DAND5, DBT, DCAF10, DDX51, DESI1, DFFA, DKK3, DNAAF10, DNAJC22, DNAL1, DSG3, DTX3L, EDARADD, EEF2K, EFNA1, EFNB1, EHF, EIF2S3, EMP2, ENAH, ENPP1, ENTPD4, EPCIP, ESYT2, EXPH5, FABP5, FAM227A, FAM3C, FBLIM1, FBXL18, FBXL20, FBXO27, FCAR, FCF1, FKBP14, FKBP5, FLVCR1, FN1, FOXK1, FUT1, FXN, FZD3, GATAD1, GATD1, GCLM, GDPD1, GEMIN8, GFOD2, GJB2, GJC1, GK5, GLG1, GLTP, GNE, GNG12, GNG4, GNL3L, GOLGA3, GPR155, GPR82, GREB1, GRN, GSTM3, GTF2H2C, GTF2H3, HAS3, HAUS2, HAUS3, HFE, HK1, HLA-A, HLA-B, HLA-C, HLA-E, HLA-F, HLA-G, HOOK3, HP1BP3, HS3ST1, HSPH1, HYDIN, IAPP, IBA57, ICA1L, ICAM1, IDS, IFI27, IFI6, IFITM1, IFITM2, IFITM3, IFNLR1, IFT22, IGFBP7, IKZF3, IL1B, INHBA, INMT, IRAK4, IRF1, IRGQ, ISG20, IVD, IVNS1ABP, JAK3, KCNA7, KIF18B, KIN, KLRD1, KREMEN1, KRT16, KRT18, KRT23, KRT6A, KRT6C, KRT75, KRT8, L2HGDH, LETM1, LIMS1, LITAF, LOXL4, LPIN3, LPP, LRP10, LRPAP1, LRRC27, LRRC57, LRRC58, LRRN4CL, LRTOMT, LYPLA1, LYRM7, LYZ, MAP1LC3C, MAPK13, MAPK1IP1L, MAVS, MBOAT1, MCTS1, MDM2, MDM4, ME2, MED18, MEFV, METTL21A, METTL2A, METTL2B, MFSD11, MGST3, MIGA1, MOB3A, MOG, MPL, MPPE1, MREG, MRI1, MRPS16, MS4A10, MTCH1, MTDH, MTFMT, MTPAP, MTRFR, MXRA7, MYL12B, MYLK3, MYO1B, NABP1, NBPF10, NDUFV3, NF2, NLRC3, NLRP12, NME1-NME2, NMNAT1, NMT2, NOL9, NPHS1, NPIPB3, NT5DC3, NUDT19, NUP43, NWD1, NXN, OCLN, ODF2L, OPA3, OPHN1, OR7D2, ORAI2, ORC4, P3H4, PABIR3, PACS2, PAFAH1B2, PALLD, PARD6B, PCBD2, PCDH11X, PDE4C, PDE6A, PDK3, PDLIM5, PER2, PEX13, PGAM5, PGCKA1, PGK1, PHACTR4, PHAX, PHLDA1, PIGX, PLCXD1, PLEKHB2, PLEKHG2, PLTP, PNMA2, PNPO, PNPT1, POLH, POLR1G, POTEE, POTEM, POU5F1, PPM1K, PPP1CB, PPP1CC, PRR11, PRRG4, PSTPIP2, PTAFR, PTCHD4, PTGIS, PTHLH, PXMP4, QPCTL, RAB27A, RAC1, RAP1B, RBBP5, RBM3, RBM34, RBMS2, RELL1, RFT1, RNF125, RNF168, RNF41, RPL36A-HNRNPH2, RPS2, RPS26, RPS4Y1, RPS6KA3, RTCA, RUNDC1, S1PR2, SAR1B, SCAI, SCAMP4, SCOC, SDE2, SENP5, SERPINB3, SERPINB4, SERPINE1, SGTB, SHC1, SHISA9, SHOX, SHROOM1, SIX4, SKA1, SLC12A6, SLC16A3, SLC1A5, SLC25A15, SLC25A32, SLC26A2, SLC28A2, SLC35E2B, SLC35E3, SLC35F6, SLC3A2, SLC4A8, SLC50A1, SLC5A5, SLC6A4, SMIM12, SMU1, SMYD4, SNAI2, SNIP1, SOX4, SPAST, SPATS2, SPHK1, SPIB, SPINT2, SPN, SPRED1, SQSTM1, SRP9, SS18, SSR1, STEEP1, STK4, STON2, STYX, SYPL1, TADA3, TAF8, TANGO2, TAPBP, TBC1D15, TBC1D24, TBL1XR1, TBXA2R, TENM2, TFDP2, TFPI2, TGM2, THBS1, TINAGL1, TIPE1, TLCD2, TLCD5, TM4SF1, TM7SF3, TMEM120B, TMEM165, TMEM212, TMEM33, TMEM41B, TNC, TNFAIP8L2-SCNM1, TNFRSF10B, TNFSF10, TNS4, TOR1AIP2, TP63, TPMT, TRAF3IP2, TRAPPC2, TRIM45, TRIM58, TRMT2B, TRPM7, TRPV1, TSPYL1, TTC39C, TUBA1A, TUBA4A, TUBB2A, TUBB2B, TUBB4A, TUBB4B, TUBB6, TVP23C, UBB, UBC, UGGT1, ULK2, UTP11, VHL, VPS53, VSIG1, WAC, WDR55, WHAMM, XIAP, XPNPEP3, ZBTB3, ZBTB8A, ZC3H12D, ZFAND5, ZFP14, ZKSCAN3, ZNF264, ZNF430, ZNF483, ZNF490, ZNF526, ZNF587, ZNF626, ZNF714, ZNF737, ZNF738, ZNF785, ZNF793, ZNF805, ZNF814, ZNF829, ZNF850, ZNF865, ZSCAN22, ZSCAN29, ZSWIM1, ZXDC, ZYG11A, ZYG11B

Column: NIHMS979718-supplement-Sup_Table_3.xlsx-Fig5f_Dupilumab_Basal_DiffExpr-Unnamed_0
Caption: a reproducible distribution of cell types across patients (Fig. 1b,c; Extended Data Figs. 1c–e&2a–e; **Supplementary Table 3**)
Genes (557): ABHD2, ACTB, ACTG1, ADAM28, ADH7, ADI1, ADM, ADRB2, AFG3L2, AHNAK, AJUBA, AKAP9, ALAS1, ALDH3A1, ALDH3A2, ALDOA, ALOX15, ANAPC11, ANKRD37, ANOS1, ANXA1, ANXA11, AOPEP, APH1A, APP, AQP3, AQP5, ARF1, ARFGAP3, ARHGAP18, ARHGDIA, ARPC5, ASPH, ATF3, ATF4, ATOX1, ATP1A1, ATP1B3, ATP5MC2, ATP5ME, ATP5PO, BAG5, BCAM, BHLHE40, BLCAP, BLVRB, BPIFB1, BPTF, BRD2, BTF3, BTG1, BTG2, C12orf57, C1R, CAPN1, CAPS, CAV2, CBR1, CCN1, CCN2, CCND2, CCNL1, CD55, CD9, CD99, CDC42EP4, CDC42SE1, CDC42SE2, CDCA7L, CDK5RAP2, CDKN1A, CDKN2AIP, CEBPB, CEBPD, CFL1, CHD2, CHD4, CHD8, CHST9, CIB1, CITED2, CKS2, CLDN4, CLTA, CLU, CMYA5, CNN2, CP, CSDE1, CSNK1A1, CSNK1D, CSTB, CTNND1, CTSH, CTSK, CXADR, CXCL17, CXCL8, CYB5R3, CYP2S1, DAZAP2, DDB1, DDIT3, DDIT4, DDOST, DDR1, DDX17, DDX3Y, DHCR24, DLK2, DLL1, DLX5, DMAC1, DNAJA1, DNAJB1, DST, DUSP1, DUSP6, EDF1, EEF1D, EEF2, EGFR, EGR1, EGR2, EGR3, EID1, EIF1, EIF3D, EIF3F, EIF3I, EIF3K, EIF4A1, EIF4A3, EIF4H, ELF3, ELK4, ELOVL5, EMP1, ENAH, EPS8, ERRFI1, ETS2, ETV3, EZR, F2R, F3, FAM107B, FAU, FBXL3, FBXL5, FGFR2, FGFR3, FKBP5, FKBP9, FLNA, FLOT1, FLOT2, FLRT3, FMC1-LUC7L2, FOS, FOSB, FOSL2, FSTL1, FTH1, FTL, FXYD3, FZD6, GABARAPL2, GADD45B, GAPDH, GCLC, GCNT1, GDI2, GHITM, GLUL, GNG5, GOLGB1, GPR155, GPRC5A, GPX1, GPX4, GSN, GSR, GSTP1, H3-3B, H3-5, HAPSTR1, HBEGF, HDAC7, HEBP2, HERPUD1, HINT1, HLA-A, HLA-B, HLA-C, HLA-DRA, HLA-E, HMGA1, HMGN2, HNRNPA0, HNRNPA3, HNRNPAB, HNRNPF, HNRNPH1, HOOK1, HPGD, HS3ST1, HSP90AA1, HSP90AB1, HSP90B1, HSPA1A, HSPA1B, HSPA5, HSPA8, HSPB1, IBTK, ID1, ID2, ID3, IER2, IER3, IER5, IFITM2, IFT81, IGFBP2, IGFBP3, IRF1, IRF6, ITGAV, IVNS1ABP, JAG2, JCHAIN, JPT1, JUN, JUNB, JUND, JUP, KDM2A, KDSR, KLF10, KLF4, KLF5, KLF6, KLF9, KRT15, KRT17, KRT19, KRT5, KRT8, LAMA3, LAMA5, LAMB3, LARS1, LEPROT, LGALS3, LGALS8, LIMK2, LITAF, LMNA, LMO7, LNX2, LRRC8A, LSM3, LYPLAL1, MAFF, MAOA, MAP3K13, MAT2A, MCL1, MDK, MGST1, MID1, MIDN, MINK1, MKNK2, MMP10, MORF4L1, MPHOSPH6, MRFAP1, MSMB, MT-ATP6, MT-ATP8, MT-CO1, MT-CO2, MT-CO3, MT-CYB, MT-ND1, MT-ND2, MT-ND4, MT-ND4L, MT-ND5, MT-ND6, MTSS2, MTUS1, MUC16, MUC5AC, MXD1, MYADM, MYC, MYL12B, MYL6, NABP1, NACA, NAMPT, NBN, NCOA4, NCOA7, NDFIP1, NDUFB4, NDUFS1, NDUFV1, NEDD4L, NFKBIA, NFKBIZ, NHERF1, NONO, NR1D2, NR4A1, NUCLEOLIN, NUMA1, OAT, OAZ1, OBSCN, OPTN, PAFAH1B2, PAK1, PCBP1, PDCD10, PDIA3, PDIA4, PDLIM1, PDPN, PEBP1, PER1, PER2, PER3, PERP, PGAP1, PHB2, PHLDA1, PHPT1, PHYHD1, PIM3, PLEC, PLP2, PLPP2, PLXNB1, PMAIP1, POLR2A, POLR2G, POMP, POSTN, PPL, PPP1CA, PPP1CB, PPP1R10, PPP1R15A, PPP1R15B, PPP2CA, PPP2R5C, PPP4R1, PRDX1, PRDX5, PRDX6, PRKAR1A, PRRC2C, PSMB1, PSMB3, PSMB6, PTHLH, PTMA, PTP4A1, PTPN14, RAB11A, RAB1A, RAB2A, RAB34, RAC1, RACK1, RAD23B, RAI14, RAN, RAP2B, RBM3, REV1, RHOB, RHOC, RIPK4, RND3, RNF181, RNF19A, RPL10, RPL11, RPL15, RPL18, RPL19, RPL21, RPL26, RPL27, RPL28, RPL30, RPL34, RPL39, RPL4, RPL41, RPL6, RPL7A, RPL8, RPLP1, RPLP2, RPS11, RPS12, RPS14, RPS16, RPS19, RPS2, RPS21, RPS24, RPS27, RPS3, RPS4X, RPS5, RPS8, RTRAF, S100A10, S100A16, S100A2, S100A6, S100P, SCGB1A1, SCP2, SDC4, SDF4, SEC14L1, SEC61B, SELENOH, SELENOM, SELENOW, SEMA5A, SERINC3, SERPINB4, SERPINB5, SERPINE1, SERPINH1, SERTAD1, SESN3, SF1, SF3B6, SFN, SGK1, SH3BGRL, SH3GLB1, SIK1, SKP1, SLC25A25, SLC35F5, SLC38A1, SLC3A2, SLPI, SMC6, SMIM15, SNCA, SNRNP70, SOCS3, SOD1, SOD2, SON, SORL1, SOX9, SPAG4, SPCS1, SPCS2, SPINT1, SPRY2, SQSTM1, SRI, SRP9, SRSF3, SRSF7, SSBP1, SSH1, STARD7, STAT6, STXBP3, SUOX, SYF2, SYNCRIP, SYNE2, SYT8, TACSTD2, TAGLN2, TFCP2L1, TFF3, TGFBR2, THBS1, TIPARP, TLK1, TM4SF1, TMBIM6, TMEM14B, TMEM59, TMSB10, TMSB4X, TMT1A, TMX4, TNC, TNFRSF12A, TNFRSF1A, TNPO1, TNS4, TOB1, TOMM20, TOR1AIP2, TPM3, TPT1, TRAK1, TRIB1, TSC22D1, TSC22D3, TSKU, TSPO, TSPYL2, TTC3, TUBA1B, TUBA1C, TUBB, TUBB4B, UBA52, UBB, UBC, UBE2D3, UBE3A, UBL5, UBR5, UGDH, UGT2A2, UQCRB, UQCRQ, USP22, USP8, VAPA, VMO1, VMP1, VPS26A, VPS37B, WDR26, WEE1, WFDC2, WNT4, YBX3, YPEL5, YWHAE, ZCRB1, ZFP36, ZFP36L2, ZFYVE21, ZNHIT1

Column: NIHMS979718-supplement-Sup_Table_3.xlsx-ExtFig2c_Heatmap_BulkRNASeq-ALOX5
Caption: a reproducible distribution of cell types across patients (Fig. 1b,c; Extended Data Figs. 1c–e&2a–e; **Supplementary Table 3**)
Genes (96): ADAM8, ADM, ADORA3, AGFG2, ANGPTL1, ARRDC4, BGLAP, BHLHE40, BMP8A, BTG2, C10orf90, CA2, CBS, CCL11, CCL28, CD200R1, CD300LF, CDKN1A, CEBPE, CFI, CGNL1, CILK1, COXFA4L2, CPA3, CRHBP, CSF2RB, CSRP1, CTNNBIP1, CYB5R2, CYTL1, DMP1, DMRTA1, DUSP22, ELAPOR1, ETS2, F13A1, FAM3D, FCGR2B, FGR, FPR1, GALNT13, GALNT6, GAPT, GARNL3, GDPD5, GJC3, GPT, GRIK2, HCAR3, HCK, HK3, HMOX1, IBSP, IL33R, INSC, ITGAM, KLHDC8A, LAMB3, LIMCH1, LYZ, MANSC1, MATN4, MEPE, MYBPC1, NCF2, NCF4, NDRG2, NRXN1, NTRK1, P4HA1, PHLDA1, PI16, PIK3R6, PIM1, PIM2, PKP2, POSTN, PRR5L, PRSS8, PTGDR2, PTHLH, ROPN1, SH3BGRL2, SIRPB1, SLC13A2, SLC16A3, SLC22A3, SLC31A2, SOCS3, SOX15, SRGN, TAS1R3, TENT5A, TMED3, TPSAB1, WIF1

Column: NIHMS979718-supplement-Sup_Table_3.xlsx-ExtFig3a_Myeloid_Clusters-Unnamed_0
Caption: a reproducible distribution of cell types across patients (Fig. 1b,c; Extended Data Figs. 1c–e&2a–e; **Supplementary Table 3**)
Genes (210): A2M, ACP5, ACTG1, ACTR3, ADAM8, ADAP2, AIF1, ALOX5AP, ANXA1, AP2A2, APOC1, APOE, ATF3, B3GNT5, BIRC3, C5AR1, CCDC152, CCL13, CCL18, CCL24, CCNL1, CD209, CD63, CD69, CKLF, CLC, CLEC10A, CLEC12A, COTL1, CPVL, CREG1, CSDE1, CSF1R, CST3, CSTB, CTSL, CTSS, CTSZ, CXCL2, CXCL3, CXCL8, CXCR4, DAB2, DDX5, DNAJB1, DSC2, DUSP11, DUSP2, EEF1B2, EGR3, EIF1B, EIF3L, EPB41L2, EREG, EZR, FAU, FCER1A, FCGRT, FCN1, FFAR2, FN1, FNBP1, FOLR2, FOS, FPR1, G3BP2, GADD45B, GAPT, GCA, GPNMB, GPR183, GPR65, GRN, HIF1A, HINT1, HLA-A, HLA-DQA2, HLA-DQB2, HLA-DRB1, HLA-F, IER2, IER3, IFITM2, IL1A, IL1B, IL1R2, IL33R, IVNS1ABP, JAML, KLF6, LGALS2, LGALS3, LGMN, LIPA, LPCAT2, LST1, LYVE1, LYZ, MAF, MARCKS, MFSD1, MNDA, MS4A4A, MS4A6A, MSR1, MT-ATP6, MT-CO2, MT-ND4, MXD1, MYL12A, NAMPT, NAP1L1, NBN, NCF1, NCF2, NDRG2, NFKBIA, NPC2, NRP1, OLR1, PDCD4, PLAUR, PLD3, PLEK, PLTP, PYGL, RACK1, RGS11, RGS18, RNASE11, RPL10A, RPL11, RPL12, RPL13, RPL13A, RPL15, RPL18, RPL18A, RPL19, RPL23, RPL26, RPL27, RPL27A, RPL3, RPL30, RPL31, RPL32, RPL34, RPL35, RPL35A, RPL37, RPL37A, RPL38, RPL4, RPL5, RPL8, RPL9, RPLP0, RPLP2, RPS11, RPS12, RPS13, RPS14, RPS15A, RPS16, RPS18, RPS19, RPS2, RPS20, RPS21, RPS23, RPS24, RPS25, RPS27, RPS27A, RPS3, RPS3A, RPS4X, RPS5, RPS7, RPS8, RPS9, S100A4, S100A6, S100A8, S100A9, SDCBP, SKIL, SLC40A1, SLCO2B1, SMAP2, SOD2, SRI, SYAP1, SYNE1, SYNE2, THBD, THBS1, TIMP1, TMEM154, TMEM176B, TPM3, TREM2, TSPAN4, TXNIP, UBA52, UBL5, VCAN, VIM, VSTM1
